Paper: PMC9632455 (part 1 of 2)
Source: Rummagene, which extracts columns of genes from supplementary tables. Genes are given as human symbols even where the study used another organism, and not in the table's order.

Column: hoac043_supplementary_st5.xlsx-Cluster_A-clusterA_GeneSet
Caption: (18.6%) were unique to the epithelial cells and 67 (34.5%) to the stromal cells (**Supplementary Table SV**)  Click here for additional data file
Genes (27): PDGFRA, SPP1, TIMP1, DCN, VEGFA, TGFB2, IGFBP6, TNXB, SRGN, MYOF, IGF2, SERPING1, VCAN, IGFBP5, MXRA8, PAPPA, CLU, A2M, APOC1, PDGFRB, CP, APOE, APLP2, IGFBP2, APOL1, SERPINE1, CFD

Column: hoac043_supplementary_st5.xlsx-Cluster_A-gene_id1
Caption: (18.6%) were unique to the epithelial cells and 67 (34.5%) to the stromal cells (**Supplementary Table SV**)  Click here for additional data file
Genes (19): TGFB2, APLP2, APOL1, MXRA8, SPP1, PDGFRB, CP, CFD, TNXB, APOC1, IGF2, VEGFA, CLU, SRGN, APOE, A2M, IGFBP5, SERPINE1, SERPING1

Column: hoac043_supplementary_st5.xlsx-Cluster_A-gene_id2
Caption: (18.6%) were unique to the epithelial cells and 67 (34.5%) to the stromal cells (**Supplementary Table SV**)  Click here for additional data file
Genes (21): SERPING1, CLU, IGFBP2, SERPINE1, MYOF, PDGFRA, PDGFRB, APLP2, CP, A2M, APOL1, SPP1, IGFBP6, VCAN, TGFB2, TIMP1, SRGN, DCN, PAPPA, IGFBP5, APOE

Column: hoac043_supplementary_st5.xlsx-Cluster_A-Enrichment_analyses_for_Gene_Ontology_subterm_Biological_Process
Caption: (18.6%) were unique to the epithelial cells and 67 (34.5%) to the stromal cells (**Supplementary Table SV**)  Click here for additional data file
Genes (10): SERPINE1, MYOF, VEGFA, PDGFRB, SERPING1, SPP1, TIMP1, APOE, PDGFRA, TGFB2

Column: hoac043_supplementary_st5.xlsx-Cluster_A-Unnamed_7
Caption: (18.6%) were unique to the epithelial cells and 67 (34.5%) to the stromal cells (**Supplementary Table SV**)  Click here for additional data file
Genes (9): MYOF, TIMP1, SERPINE1, SERPING1, PDGFRB, VEGFA, APOE, PDGFRA, TGFB2

Column: hoac043_supplementary_st5.xlsx-Cluster_B-clusterB_GeneSet
Caption: (18.6%) were unique to the epithelial cells and 67 (34.5%) to the stromal cells (**Supplementary Table SV**)  Click here for additional data file
Genes (13): TCN1, CALR, GYPC, HLA-C, LCN2, HLA-A, SLPI, ISG15, CRISP3, HLA-B, IFITM2, HLA-F, B2M

Column: hoac043_supplementary_st5.xlsx-Cluster_B-gene_id1
Caption: (18.6%) were unique to the epithelial cells and 67 (34.5%) to the stromal cells (**Supplementary Table SV**)  Click here for additional data file
Genes (9): SLPI, IFITM2, HLA-B, HLA-A, LCN2, CRISP3, HLA-C, CALR, B2M

Column: hoac043_supplementary_st5.xlsx-Cluster_B-gene_id2
Caption: (18.6%) were unique to the epithelial cells and 67 (34.5%) to the stromal cells (**Supplementary Table SV**)  Click here for additional data file
Genes (12): LCN2, HLA-B, CRISP3, GYPC, CALR, HLA-C, HLA-F, IFITM2, TCN1, ISG15, SLPI, HLA-A

Column: hoac043_supplementary_st5.xlsx-Cluster_B-Enrichment_analyses_for_Gene_Ontology_subterm_Biological_Process
Caption: (18.6%) were unique to the epithelial cells and 67 (34.5%) to the stromal cells (**Supplementary Table SV**)  Click here for additional data file
Genes (6): HLA-C, HLA-B, B2M, CALR, HLA-F, HLA-A

Column: hoac043_supplementary_st5.xlsx-Cluster_B-Unnamed_7; hoac043_supplementary_st5.xlsx-Cluster_B-Unnamed_8
Caption: (18.6%) were unique to the epithelial cells and 67 (34.5%) to the stromal cells (**Supplementary Table SV**)  Click here for additional data file
Genes (5): HLA-C, HLA-A, B2M, HLA-B, HLA-F

Column: hoac043_supplementary_st5.xlsx-Cluster_C-clusterC_GeneSet
Caption: (18.6%) were unique to the epithelial cells and 67 (34.5%) to the stromal cells (**Supplementary Table SV**)  Click here for additional data file
Genes (11): FABP5, ANXA1, C2, CFI, CFB, GRN, CXCL13, ANXA2, C3, CD81, COLEC11

Column: hoac043_supplementary_st5.xlsx-Cluster_C-gene_id1
Caption: (18.6%) were unique to the epithelial cells and 67 (34.5%) to the stromal cells (**Supplementary Table SV**)  Click here for additional data file
Genes (5): ANXA2, C2, ANXA1, CFB, C3

Column: hoac043_supplementary_st5.xlsx-Cluster_C-gene_id2
Caption: (18.6%) were unique to the epithelial cells and 67 (34.5%) to the stromal cells (**Supplementary Table SV**)  Click here for additional data file
Genes (9): COLEC11, GRN, CFI, ANXA2, CD81, FABP5, CFB, CXCL13, C3

Column: hoac043_supplementary_st5.xlsx-Cluster_C-Enrichment_analyses_for_Gene_Ontology_subterm_Biological_Process
Caption: (18.6%) were unique to the epithelial cells and 67 (34.5%) to the stromal cells (**Supplementary Table SV**)  Click here for additional data file
Genes (9): GRN, CXCL3, CD81, C2, COLEC11, CFI, CFB, C3, ANXA1

Column: hoac043_supplementary_st5.xlsx-Cluster_C-Unnamed_7
Caption: (18.6%) were unique to the epithelial cells and 67 (34.5%) to the stromal cells (**Supplementary Table SV**)  Click here for additional data file
Genes (7): CD81, CFB, C2, CXCL13, COLEC11, CFI, C3

Column: hoac043_supplementary_st5.xlsx-Cluster_C-Unnamed_8
Caption: (18.6%) were unique to the epithelial cells and 67 (34.5%) to the stromal cells (**Supplementary Table SV**)  Click here for additional data file
Genes (8): GRN, C3, CD81, ANXA1, CFI, CFB, C2, COLEC11

Column: hoac043_supplementary_st1.xlsx-Sheet1-Supplementary_Table_SI_The_quantiative_real-time_PCR_primers_used_for_the_study
Caption: from the same individuals used in the RNA-seq analyses. qRT-PCR primers are listed in **Supplementary Table SI**  Click here for additional data file
Genes (6): APOC1, CATSPERZ, CLU, RORC, SDHA, RGS16

Column: hoac043_supplementary_st6.xlsx-Interactions-Unnamed_1
Caption: of embryo–endometrial protein–protein interaction networks. This network contained 558 predicted interactions, encompassing 222 proteins (**Supplementary Table SVI**)  Click here for additional data file
Genes (94): HLA-B, HLA-C, PDGFRB, BMP4, SERPINE1, LYPD3, RBP4, TNXB, ITGB1, CALR, CDH13, AGR2, IGFBP5, ADM, BSG, TNFRSF1A, ISG15, NAMPT, ANXA2, GRN, C3, MFAP5, PDGFRA, SLC38A2, APOL1, APOC1, EFNA1, A2M, VEGFA, MET, VCAN, ALDH3B1, SPP1, ADAMTS5, ALCAM, CTSB, GJA1, SERPING1, IL1B, ADAMTS4, ADAMTS1, PPFIA2, CD59, SLC2A3, CDH3, LAMA2, CLU, CFD, SLC2A9, ANXA1, VTN, TIMP1, APOD, COL12A1, DKK1, F11R, ANTXR2, CLDN4, FLOT1, EFEMP1, CD9, CFB, B2M, PLAUR, TGFB2, IGF2, APLP2, FBLN2, LAMB1, PRSS8, SCNN1A, CST3, COL4A1, ENG, CXCL13, SFN, CP, TNFRSF14, IGFBP2, MUC20, SRGN, CALCRL, DCN, HLA-F, GJB1, CD44, IFITM2, CDH1, LGALS3, APOE, MXRA8, HLA-A, TIMP3, C2

Column: hoac043_supplementary_st6.xlsx-Interactions-Unnamed_5
Genes (158): SLC39A6, STC2, ADM, NPC2, CTSB, LIN7C, NRP1, SLC38A1, CDH1, VEGFA, SLC2A3, TXN, F2RL1, GALNT2, ST6GAL1, NUCB2, CNST, LYPD3, MDK, TSPAN14, SDC4, GRN, CST3, OLR1, IFITM2, CALR, SLC3A2, LGALS1, APOC1, GJA5, ITGB1, ERBB3, APOC3, TYRO3, BSG, ADAM9, LYPD5, MAPKAP1, ANO6, CD55, B2M, HSP90AB1, PLTP, CMTM6, LAMC1, FURIN, LAMB1, MXRA8, APOA2, ANXA2, ST3GAL4, EFNA1, CD47, ITGA5, ALPL, NUCB1, FOLR1, HAPLN1, FLOT2, LAD1, APLP2, ATP1B1, SPINT1, SLC7A5, PDGFA, CD59, COPA, ABCG2, FUCA2, PROM1, SLC7A6, COCH, TGOLN2, ADIPOR1, ADIPOR2, PRSS8, SDC1, SLC1A5, FLOT1, FST, GNAS, PSAP, APOA1, MANF, ITFG1, GNPTG, MYO10, LSR, NSUN2, JAM3, TGFBR3, ATP1A1, CD9, CLDN12, SLC11A2, FABP5, HYAL2, F11R, ATP1B3, SLC16A1, NIPA2, LAMA1, COL21A1, SLC38A2, SORT1, GJA1, HLA-E, CYTH2, PLOD3, CLDN3, EDNRB, ADAMTS1, GAS6, HMMR, ANXA1, CD63, SLC9A1, GGH, NID1, ATP6AP2, HLA-C, EPCAM, ANPEP, QSOX1, CDC50A, TFRC, MYOF, FGFR4, CD53, C1QBP, CTNNAL1, SLC2A1, SPARC, SLC1A3, SEMA6A, STRA6, CLDN7, P4HB, LRP2, IFITM3, DAG1, PPIA, CALU, YBX1, SEMA4C, FBLN1, LDLR, GREM2, SVIP, HNRNPU, ADAM10, BAG6, EPHB4, CLDN6, APOE, CGA, CD81, ALPP

Column: hoac043_supplementary_st6.xlsx-Cluster_A-gene_id1
Genes (20): TNXB, CD9, DCN, LAMA2, IGFBP2, F11R, MFAP5, IGF2, BSG, VEGFA, CD44, ITGB1, MET, VTN, CD81, FBLN2, ENG, EFEMP1, LGALS3, ALCAM

Column: hoac043_supplementary_st6.xlsx-Cluster_A-gene_id2
Genes (32): FGFR4, SLC16A1, FBLN1, GNPTG, NIPA2, MYO10, LAMA1, ATP1B1, CD63, HMMR, CD81, CD9, ANPEP, NRP1, VEGFA, SLC3A2, JAM3, ITGB1, SDC4, TFRC, SDC1, HAPLN1, SLC7A6, PROM1, F11R, ERBB3, SLC9A1, HYAL2, ITGA5, MDK, BSG, NID1

Column: hoac043_supplementary_st6.xlsx-Cluster_A-Enrichment_analyses_for_Gene_Ontology_subterm_Biological_Process; hoac043_supplementary_st6.xlsx-Cluster_A-Unnamed_5
Genes (31): TFRC, LAMA1, FBLN1, CD44, ITGA5, CD63, CD81, IGF2, LAMA2, CD9, ENG, MDK, BSG, ALCAM, ITGB1, FBLN2, NRP1, TNXB, VEGFA, SLC9A1, IGFBP2, NID1, ATP1B1, MYO10, JAM3, HAPLN1, SDC4, ERBB3, F11R, VTN, LGALS3

Column: hoac043_supplementary_st6.xlsx-Cluster_A-Unnamed_6
Genes (23): FBLN1, ERBB3, CD9, ENG, LAMA2, ITGA5, MDK, LGALS3, TFRC, SDC4, NRP1, LAMA1, JAM3, NID1, SLC9A1, MYO10, IGF2, FBLN2, VEGFA, CD44, IGFBP2, CD81, F11R

Column: hoac043_supplementary_st6.xlsx-Cluster_B-gene_id1
Genes (21): MXRA8, A2M, APOD, TIMP1, APLP2, APOC1, CLU, C3, SERPING1, IGFBP5, DKK1, CST3, VCAN, APOL1, BMP4, LAMB1, APOE, TGFB2, SPP1, SRGN, CP

Column: hoac043_supplementary_st6.xlsx-Cluster_B-gene_id2
Genes (30): BAG6, ATP1A1, LDLR, GAS6, TYRO3, LRP2, APLP2, TGOLN2, LAMC1, FST, QSOX1, GREM2, CST3, LSR, MXRA8, SLC39A6, NUCB1, APOA1, STC2, FUCA2, APOE, APOA2, SPARC, PLTP, TGFBR3, LGALS1, CALU, LAMB1, SLC11A2, APOC3

Column: hoac043_supplementary_st6.xlsx-Cluster_B-Enrichment_analyses_for_Gene_Ontology_subterm_Biological_Process
Genes (24): CP, APOA2, LAMC1, CALU, LAMB1, BMP4, SPP1, CST3, VCAN, APLP2, FUCA2, NUCB1, MXRA8, APOL1, C3, APOE, IGFBP5, STC2, QSOX1, LGALS1, GAS6, TGOLN2, TIMP1, APOA1

Column: hoac043_supplementary_st6.xlsx-Cluster_B-Unnamed_5
Genes (11): QSOX1, APOA1, SERPING1, A2M, APLP2, TGFB2, TIMP1, SRGN, CLU, GAS6, SPARC

Column: hoac043_supplementary_st6.xlsx-Cluster_B-Unnamed_6
Genes (39): CST3, SLC11A2, BAG6, APOA1, DKK1, TYRO3, TIMP1, APLP2, MXRA8, SPP1, APOC1, APOE, TGFBR3, TGOLN2, STC2, LAMC1, APOA2, CP, A2M, LGALS1, LRP2, APOL1, CLU, APOD, FUCA2, QSOX1, BMP4, C3, GAS6, TGFB2, VCAN, LAMB1, IGFBP5, NUCB1, CALU, LDLR, SRGN, APOC3, SERPING1

Column: hoac043_supplementary_st6.xlsx-Cluster_C-gene_id1
Genes (10): FABP5, GRN, SFN, ANXA2, ISG15, ANXA1, GJB1, CXCL13, GJA1, TNFRSF1A

Column: hoac043_supplementary_st6.xlsx-Cluster_C-gene_id2
Genes (24): GGH, PPIA, CYTH2, ANXA2, GRN, NPC2, CTSB, MAPKAP1, GJA5, PSAP, HSP90AB1, SORT1, EDNRB, LAD1, ANXA1, C1QBP, TXN, HNRNPU, NUCB2, SLC2A1, ATP1B3, CNST, F2RL1, MYOF

Column: hoac043_supplementary_st6.xlsx-Cluster_C-Enrichment_analyses_for_Gene_Ontology_subterm_Biological_Process
Genes (16): GJA1, FABP5, ANXA2, PSAP, GGH, PPIA, GRN, ATP1B3, HSP90AB1, GJA5, F2RL1, SLC2A1, ANXA1, NPC2, CTSB, TNFRSF1A

Column: hoac043_supplementary_st6.xlsx-Cluster_C-Unnamed_5
Genes (16): SLC2A1, NPC2, TNFRSF1A, PSAP, CTSB, ANXA2, FABP5, HSP90AB1, GGH, GRN, PPIA, GJA1, F2RL1, GJA5, ANXA1, EDNRB

Column: hoac043_supplementary_st6.xlsx-Cluster_C-Unnamed_6
Genes (15): HSP90AB1, GJA1, ANXA2, NPC2, PPIA, ANXA1, TNFRSF1A, GGH, CTSB, GRN, PSAP, SLC2A1, FABP5, F2RL1, GJA5

Column: hoac043_supplementary_st6.xlsx-Cluster_D-gene_id1
Genes (9): PRSS8, CLDN4, SERPINE1, CDH3, FLOT1, CDH13, CDH1, SCNN1A, SLC38A2

Column: hoac043_supplementary_st6.xlsx-Cluster_D-gene_id2
Genes (20): SLC38A1, SLC38A2, CLDN7, CLDN3, SLC1A3, CLDN12, YBX1, SLC1A5, CTNNAL1, ADIPOR2, FLOT2, ADIPOR1, SPINT1, CDH1, EPCAM, SLC7A5, PRSS8, CLDN6, CLDN4, ADAM9

Column: hoac043_supplementary_st6.xlsx-Cluster_D-Enrichment_analyses_for_Gene_Ontology_subterm_Biological_Process
Genes (9): CDH3, EPCAM, CDH1, CLDN3, CLDN7, CDH13, CLDN6, CLDN4, CLDN12

Column: hoac043_supplementary_st6.xlsx-Cluster_D-Unnamed_5
Genes (5): CLDN7, CLDN12, CLDN4, CLDN6, CLDN3

Column: hoac043_supplementary_st6.xlsx-Cluster_D-Unnamed_6
Genes (12): CDH3, CDH13, EPCAM, CLDN3, FLOT2, CLDN4, CLDN7, FLOT1, ADAM9, CLDN6, CDH1, CLDN12

Column: hoac043_supplementary_st6.xlsx-Cluster_E-gene_id1
Genes (9): COL4A1, SLC2A9, COL12A1, ADAMTS5, AGR2, ADAMTS1, ADAMTS4, LYPD3, ANTXR2

Column: hoac043_supplementary_st6.xlsx-Cluster_E-gene_id2
Genes (11): DAG1, FURIN, COL21A1, LYPD3, PLOD3, P4HB, ABCG2, ADAMTS1, ALPL, LYPD5, COCH

Column: hoac043_supplementary_st6.xlsx-Cluster_E-Enrichment_analyses_for_Gene_Ontology_subterm_Biological_Process; hoac043_supplementary_st6.xlsx-Cluster_E-Unnamed_5
Genes (8): ADAMTS1, ADAMTS5, COL4A1, DAG1, COL12A1, ADAMTS4, FURIN, PLOD3

Column: hoac043_supplementary_st4.xlsx-Epithelium-Supplementary_Table_SIV_Prioritization_scheme_for_genes_included_into_PPI_network_construction
Caption: endometrial stromal genes, 458 (78.8%) showed positive correlation between the gene and protein expression (**Supplementary Table SIV**)  Click here for additional data file
Genes (491): CAVIN3, RBP4, FAM13A, IER3, RAB9A, SELENOM, VEGFA, TMEM50A, ADAMTS6, TMED5, BET1, PFDN4, HRAS, AGPAT5, B4GALT4, TMEM179B, NTMT1, ISG15, MYL6, CISD1, KPNA6, RHOC, TPD52L1, MET, CTSA, CITED2, SPAG7, S100P, IFITM2, PIGC, EFNA1, SLC44A4, DEFB1, ASXL2, TMCO1, AP2B1, SP140L, HTATIP2, CYB5B, FUT2, PAEP, DYNLT3, NEU1, SHTN1, SLC2A9, SNX29, SEC61A1, DAZAP2, ADGRF1, LCN2, SCNN1A, CRYAB, CALCRL, TAGLN, RCE1, GABRP, SYNRG, TSPO, FAM133B, TNFRSF14, H2AJ, GABARAPL1, RIOK3, SINHCAF, ALCAM, DBNDD2, TJP1, SGK1, CRISP3, DCTPP1, C6orf141, PIGR, MPC1, STRAP, DHX15, DEGS1, GRAMD1C, CLDN10, MRPS18A, SAR1A, KIAA0040, FAM177A1, GCC2, CFDP1, PHLDA2, BABAM2, PRKRIP1, CARD16, ACTG2, ARG2, PSMA7, RAB11A, RHPN2, TRMT6, PAPSS1, ITGB1, FOSL2, MAP1LC3A, NDUFS7, TSPAN12, TRAM1, NME6, NABP1, GUK1, DDRGK1, SPINT2, NFE2L2, MBD4, TMEM154, CDC42SE2, BLOC1S5, RSU1, ATP5MK, HOPX, NARF, TPD52, CASP4, ATP2C2, LDHA, MUC20, CARHSP1, LACTB2, GOSR1, CTTNBP2NL, DDIT3, SEC62, MYL12B, RPN1, ADIRF, TUT7, TMBIM1, TGFB1I1, IFI30, CYB561D2, FTH1, MT1X, USP47, LRRC59, COXFA4L2, HLA-A, TMPRSS4, C19orf33, MICU1, NUDCD3, G0S2, AAK1, PIP4K2C, GRN, GPX3, FKBP2, HLA-B, NMT1, TUBA4A, TBCB, DSTN, HLA-DMB, MICOS13, RGL2, CLEC4E, PNPLA8, DHRS3, TUBA1A, HIGD1A, LMAN2, SYTL3, AMIGO2, MINDY1, ANKRD49, TNFSF10, ZFP36L1, DDT, SCGB2A1, DERL2, ISG20, NDRG1, S100A14, S100A13, TCIM, POLD4, WDR1, PIAS4, GRB7, CBLB, SLPI, PEX16, DMXL1, MT1H, MTHFD2, SCCPDH, SPTLC3, CRIPT, CHMP3, ARID5A, CHRAC1, SYS1, SVBP, UCP2, MIEN1, COX20, COXFA4L3, LARP1B, BTD, CREM, FXYD2, RNF19A, CD46, S100A10, RBM39, RERE, ADSS2, MT2A, TST, MRPS5, JPT1, HSD17B2, ARHGDIA, KIF12, TXNIP, BRD7, CD9, RPS6KA5, CAPG, PHYHIPL, PLAAT3, NBEAL1, RNF213, SMIM29, CD68, CTSD, PLAAT4, SDCBP2, ORMDL2, DDX54, MT1G, LMO7, SERINC2, FXYD3, GCNT2, HNMT, HERC2, CD59, TYMP, SPARCL1, C5orf24, TMED2, ARHGEF3, CAPZA2, MYOF, STC1, PMM2, TMC5, TIMP1, CP, MT1A, MAOA, GLRX, NAPG, ZNF486, ETHE1, SNRNP35, MYL9, DIXDC1, POMP, HLA-C, BLVRA, GPR108, ARPC1B, SENP7, PRMT2, PILRB, SNCG, ATP6V0C, ARFGAP3, MAPK6, STK38, MAP3K4, CLIP1, MT1F, PCED1B, C4BPA, SBDS, ANKRD12, CDYL2, RTN3, MITF, AIMP1, GNG12, CNN2, MFAP5, TMEM115, TMEM92, GPX1, ZC3HAV1, NEXN, CBR1, VCAN, PCNP, FAM114A1, GAST, PDZK1IP1, TRIM27, KRT7, ACTA2, AGR2, EIF4E2, DEPP1, PSMD9, MFF, TSPAN4, DDX52, WLS, SCGB2A2, NAPA, IGFBP5, MTHFS, TOR1AIP2, CLDN4, CD24, PLSCR1, ACKR1, PSME3, UPP1, CDA, BCL10, HIF1A, MINDY2, UPF2, CD2BP2, IDO1, METAP2, SQSTM1, ARID5B, S100A11, HOXB5, GBP2, GRAMD2B, TCN1, LUZP1, NCOA7, S100A6, CYP3A5, TIMM17A, SH3BGRL3, ERGIC1, WDR45B, PTPRK, CLU, SP100, CD44, DMAC2, AP2A2, ARPP19, PFDN1, NSD3, SHOC2, SEC11C, FLOT1, DEPTOR, MBTPS1, CCL14, NNMT, LGALS3, COMMD5, DPH3, F11R, S100A16, DUSP23, UPK1B, ACSL4, SCAMP2, MAP7, DNAJC15, YWHAZ, MGST1, PNP, SP110, SLC34A2, MGST3, MVP, ADM, TLE5, S100A1, WASF2, ATP6V1E1, SREK1IP1, GDI1, EIF1, C2CD4B, TPM2, CRIP2, NDUFB4, EIF5B, XRN2, NUPR1, TGFB2, ELK3, ENTPD5, TOM1, NCOA3, BLVRB, TALDO1, B2M, IRX3, CNOT1, EPHX1, ARHGEF28, PPFIBP2, APLP2, C12orf75, GPS2, SNX6, IRF2, KLF6, ARHGEF38, CDH1, NT5C2, STAU2, DHDDS, SCAF11, GNB5, PRSS8, RABAC1, KRT19, STX7, CXCL14, SLC40A1, ZMYND8, ZMAT5, CSTB, ANXA4, SPP1, POR, PSMC1, RORC, LEO1, ATP6V0E1, GDF15, GPR160, VAMP8, ANXA2, FYTTD1, MIGA1, MT1M, RETREG1, SFN, SOD2, CREBRF, SHFL, HM13, CAPNS1, PRDM2, APOL1, TNFAIP2, MYL12A, FAM167B, TRAK2, EML4, CLIC1, DHX8, CLCF1, S100A4, TPM1, EPSTI1, DERL1, NAA50, MPHOSPH8, KANK2, TAGLN2, SERPING1, HLA-DMA, DLGAP1, AMDHD2, MT1E, CDK2AP2, FOXP1, JOSD2, TWF2, SELENOP, DUSP3, EPB41, GLYR1, HGD, C11orf52, DYNC1I2, TM4SF1, SELENOS, ABCF1, ATP6V1A, ITM2B, KIAA1217, SCO2

Column: hoac043_supplementary_st4.xlsx-Epithelium-Unnamed_1
Caption: endometrial stromal genes, 458 (78.8%) showed positive correlation between the gene and protein expression (**Supplementary Table SIV**)  Click here for additional data file
Genes (415): RABAC1, CAPNS1, SFN, WLS, S100A6, AMDHD2, HIF1A, HERC2, ANKRD49, MYL9, TNFSF10, HLA-DMA, TBCB, DDIT3, DIXDC1, SINHCAF, PCNP, IFITM2, NSD3, LEO1, AIMP1, CXCL14, CRYAB, STRAP, IGFBP5, SYTL3, ENTPD5, SNRNP35, TST, APOL1, HM13, ZMAT5, CYP3A5, CRIP2, ATP5MK, DEGS1, SQSTM1, SNX6, SPINT2, DDT, S100A4, RAB9A, SEC11C, KIAA1217, SLC34A2, PSMC1, MICU1, S100A14, BTD, EIF5B, RTN3, CITED2, SNX29, TRMT6, NNMT, SHOC2, PAPSS1, DYNLT3, JPT1, SCAMP2, GDF15, BLVRA, TGFB1I1, C5orf24, ATP6V1E1, ACTA2, NFE2L2, CD44, DUSP23, DLGAP1, CAPZA2, PSME3, EPHX1, HNMT, NEXN, CP, HGD, TIMP1, SP140L, UPP1, MITF, MIGA1, TMC5, ANXA2, MFF, MAPK6, PNP, CDA, UPF2, CLU, RNF19A, HLA-B, POMP, EML4, VCAN, TOM1, S100P, GPX1, HLA-C, MTHFS, MYL6, FAM13A, BET1, STC1, SH3BGRL3, POR, CAVIN3, TMED5, PAEP, SP100, DMAC2, YWHAZ, MBTPS1, CDYL2, EIF1, BLVRB, RSU1, MTHFD2, PFDN1, GLRX, CNOT1, CREBRF, SBDS, MT1X, ARHGEF3, MRPS18A, GUK1, CBLB, ZMYND8, RERE, SENP7, POLD4, CTSA, WDR45B, FTH1, MAOA, TMEM179B, SERPING1, NAPA, F11R, MRPS5, DMXL1, GCC2, AAK1, NAPG, NT5C2, SYS1, SELENOM, COX20, CRIPT, PHLDA2, DHDDS, SDCBP2, PRKRIP1, FKBP2, TXNIP, MET, NCOA7, ARHGDIA, TJP1, AGPAT5, BABAM2, SCCPDH, SEC61A1, TSPAN4, NARF, TYMP, TUT7, SOD2, SPP1, MUC20, CD46, MGST3, CLIC1, RHOC, FAM177A1, DHX15, PCED1B, AGR2, SLC2A9, SCAF11, KIAA0040, CD59, ELK3, METAP2, ZFP36L1, PEX16, CARHSP1, B4GALT4, TUBA4A, GBP2, ATP6V1A, MVP, TRAM1, ETHE1, WDR1, CAPG, TNFRSF14, GRN, COXFA4L2, HTATIP2, CLDN4, HSD17B2, NDUFB4, PSMD9, CD9, PTPRK, TNFAIP2, TOR1AIP2, USP47, TALDO1, MGST1, MYOF, EPB41, DYNC1I2, GNG12, MAP3K4, NABP1, DEPTOR, NDRG1, BCL10, SCO2, DCTPP1, PRDM2, XRN2, MPC1, GABARAPL1, MT1E, KLF6, PLAAT3, AP2B1, CNN2, SLPI, VAMP8, CARD16, GPR108, RPN1, SNCG, CFDP1, RBM39, ITM2B, SAR1A, NBEAL1, MT1G, TMBIM1, AP2A2, DUSP3, CISD1, STX7, TPD52, PLSCR1, SCNN1A, SLC44A4, SPAG7, ARPC1B, SPTLC3, CBR1, IDO1, S100A10, LCN2, KANK2, FYTTD1, RCE1, NDUFS7, IRF2, ARID5A, DDRGK1, NUDCD3, EFNA1, RETREG1, TRAK2, PRSS8, CRISP3, ARHGEF38, TRIM27, ARG2, DHRS3, PDZK1IP1, SP110, ZC3HAV1, MT2A, CTTNBP2NL, PFDN4, EIF4E2, TAGLN2, STAU2, PMM2, GRB7, TMEM92, LMO7, MBD4, CDH1, LARP1B, ARID5B, ANXA4, DNAJC15, DERL1, B2M, TPM2, KPNA6, ISG20, EPSTI1, LMAN2, GLYR1, ORMDL2, ADSS2, MT1A, MINDY2, FAM114A1, RHPN2, RNF213, LGALS3, GNB5, ITGB1, FLOT1, NEU1, HRAS, ISG15, ARFGAP3, ALCAM, DDX54, PIP4K2C, HLA-A, JOSD2, S100A11, MYL12A, CDC42SE2, CSTB, CALCRL, NMT1, SELENOS, LDHA, TSPO, ARHGEF28, TMPRSS4, TLE5, ADIRF, MPHOSPH8, GCNT2, MFAP5, AMIGO2, FOSL2, CASP4, NAA50, PRMT2, FOXP1, SEC62, BLOC1S5, RPS6KA5, S100A13, ADM, TMED2, HLA-DMB, BRD7, MAP1LC3A, CHMP3, TAGLN, MINDY1, NCOA3, RIOK3, DERL2, PSMA7, CHRAC1, COMMD5, RAB11A, GRAMD2B, TGFB2, PIAS4, NME6, ARPP19, CLIP1, TMEM115, ANKRD12, MAP7, LUZP1, TPD52L1, MIEN1, ACSL4, GRAMD1C, TIMM17A, SYNRG, LACTB2, WASF2, SHFL, DDX52, VEGFA, TMCO1, ATP2C2, S100A16, DAZAP2, TCN1, TWF2, PNPLA8, ERGIC1, GDI1, PPFIBP2, NTMT1, FAM133B, CD2BP2, TPM1, UPK1B, GOSR1, RGL2, APLP2, CYB5B, C6orf141, DSTN, DHX8, PHYHIPL, IRX3, ASXL2, RBP4, STK38, ABCF1, LRRC59

Column: hoac043_supplementary_st4.xlsx-Epithelium-Unnamed_2
Caption: endometrial stromal genes, 458 (78.8%) showed positive correlation between the gene and protein expression (**Supplementary Table SIV**)  Click here for additional data file
Genes (62): CDH1, ISG15, LCN2, AMIGO2, MET, FLOT1, ANXA2, PRSS8, HLA-C, CRISP3, MUC20, SLPI, VEGFA, B2M, SLC2A9, ENTPD5, PLSCR1, GDF15, BTD, CLU, ADM, GRN, ITM2B, AGR2, TGFB2, MYOF, SFN, S100A13, EFNA1, HLA-A, RBP4, CALCRL, IGFBP5, MFAP5, ALCAM, CD59, APLP2, CXCL14, HLA-B, SERPING1, CD9, F11R, VCAN, CASP4, IFITM2, SLC44A4, APOL1, SPP1, CP, TCN1, STC1, PAEP, TNFSF10, PTPRK, SCNN1A, TNFRSF14, CLDN4, TIMP1, CD44, LGALS3, ITGB1, AIMP1

Column: hoac043_supplementary_st4.xlsx-Stroma-Supplementary_Table_SIV_Prioritization_scheme_for_genes_included_into_PPI_network_construction
Caption: endometrial stromal genes, 458 (78.8%) showed positive correlation between the gene and protein expression (**Supplementary Table SIV**)  Click here for additional data file
Genes (576): THAP7, ZNF202, B2M, FXYD7, GLIPR1, ADAMTS1, GP1BB, LYPD3, NAPB, RPL22L1, ENG, BAG3, GLUL, SFXN2, FAM167B, PYGL, GGT5, MYH9, HSPB2, RPL12, NCOA7, ANXA2, DUSP1, LIMA1, AIMP1, SLC37A3, ADISSP, LARS2, NLGN4X, USP15, RDH12, CAPZA2, GLB1L2, IL15RA, ZNF600, TRMT10C, DEPP1, POLR2L, ADAMTS4, NOP16, LIMS2, IFI16, PHACTR2, CXCL14, TAF3, TMEM92, AGPAT5, OMD, PSMA7, CAPN2, TCEAL3, ACTB, NOP2, ANGPTL1, RPS12, SLC25A32, DKK1, S100A6, PLAUR, CFI, EMP1, ELOB, PSMB8, TNFRSF1A, WDR1, ACLY, TGFB1I1, MYBBP1A, GRAMD1A, TRIM21, RPS6, CFAP221, FHL3, POLD4, CATSPERZ, BACH1, RPL18A, COX7A1, RPS26, RPL9, RTP4, ADAMTS6, TIMP3, IRF1, RPS7, GLRX2, SCO2, TMEM37, EMP3, CAVIN1, S100A3, RPL39, PLCXD3, SNX29, AEBP1, DSTN, PTRH1, CFD, VAMP5, PPAT, CLEC3B, IGFBP6, KCNK4, MT1A, NOL3, TPM2, BTBD3, STARD5, FXYD2, STAT3, DEFB1, ANXA4, NAT10, SH3GLB1, UTP23, PROCR, C1S, RPS24, PAEP, MYH11, TPM1, RALA, SLC38A6, GLS, PUM3, RBM19, PDLIM7, ETHE1, TPP1, KAT5, RBFOX2, PCYT1A, C1orf21, KIAA0040, WDR43, GJB1, PALLD, PNO1, LPCAT3, PRLR, AKIP1, TMT1A, LGI4, RBP1, LITAF, SELENOK, NXT1, TCEAL1, FABP5, STAR, TPD52L2, ISG20, METTL25, CAPNS1, WIPF1, PSME2, GBP2, TENT5A, FBXO32, GPX3, FXYD3, PSMB10, S100P, USP33, PDGFRB, ADAMTS5, RARRES1, SYNPO2, PAM16, CEP126, C1R, A2M, ME3, PPFIA2, TMEM45A, PNRC1, RPH3AL, SLC25A19, SORBS3, TRIP10, TOM1, IREB2, MAOB, BMP4, GJA1, SFT2D1, TRMT1, RPL27, TM9SF2, ID2, HSPB6, NR2F1, SELENOS, NUB1, RUFY1, ABI3BP, SH3KBP1, CDC42EP3, CES1, TAPBPL, MAP1A, NEXN, ARID5B, SLPI, SP140L, TRIM25, MICOS13, S100A9, NMI, GSTK1, COL4A1, HILPDA, UBE2L6, MRAS, FLT3LG, TTC27, LGALS3, SAMD9L, MT1E, IGF2, CNN1, CEP83, FGF7, HAS2, ACTA2, G0S2, ZNF593, MT1H, NRBF2, TPT1, NDUFV3, SERPINF1, BTN3A3, TYMP, S100A1, ANXA1, ETAA1, PIK3R1, DLC1, CCDC80, SELENOM, VPS13C, ATP6V1E2, TMEM120A, CYB5A, FERMT2, PLAAT4, GRAMD2B, LRIF1, FBLN2, SH3BGRL3, STAT6, TPM4, AIF1L, RND3, CHRD, C4BPA, ASS1, DLGAP4, AAMP, HSPA1A, ACSL4, SERPINA3, CAB39L, ANTXR2, VPS13D, TYW3, COLEC11, IFI27, MT1M, CRADD, TSSC4, RPL38, COL12A1, MT2A, TGM2, CCL14, GPATCH4, MGLL, SLC38A2, ACTG1, CD9, NOAZFP, HDIP1, CCL2, PRPS2, TRAPPC6B, MYL9, MICAL1, SPRYD3, EIF2B3, ZNF253, TMEM50B, HEXD, PLEKHA4, MYL12A, S100A11, PIGL, CTTNBP2NL, TPD52L1, ARL4D, TTPAL, TLR4, SULF1, PLAC9, TOR1AIP1, PIGBOS1, ZFC3H1, RALB, DIAPH2, SELENOP, DUSP22, CALR, PLEKHH2, LDHA, PEX16, CYP4B1, SPTSSA, UAP1, GBP1, FARSA, TRPC4, TSPAN4, CFAP300, PTMS, GRAMD1C, CTSB, DHX15, GABRA2, HSPB1, CNTROB, GPRC5A, DIXDC1, SLU7, CALD1, AGR2, DCN, GRIA3, AKAP13, PTGDS, HSD3B7, KLF6, SNAI2, UGP2, ANKRD49, PLEKHO1, ARPC2, VPS37A, PHYHIPL, TOB1, KCNMB1, UBXN6, SCGB2A1, ENDOV, CDH13, APOC1, MX2, RAMP3, GRB2, EIF4G1, NAMPT, PSMB9, TMC5, CEP63, S100A10, FXYD5, RPF2, LAMA2, MAPRE2, RNF185, MAP1LC3B, GADD45B, MAMDC2, FHIT, PODNL1, PILRA, GRINA, CXCL13, LUC7L, POLR3G, C3, JOSD2, RPLP2, CSRP1, DPYSL2, MSRB3, MAK16, KICS2, WDR4, MTG2, APOL6, MYLK, ST6GALNAC5, MCFD2, NNMT, IFRD1, CHI3L2, EML2, EMD, ACSL1, PTN, EPSTI1, RGS16, FXYD1, EEF1B2, GLRX, APBB1IP, NBN, C2, LMCD1, ADIRF, DIS3, SERPING1, MYC, S100A4, KLK8, STAM2, CD81, APBB2, FBLIM1, PSME1, LAMB1, ST6GALNAC2, TAGLN, LYSMD3, LSP1, TCEAL4, PAPPA, CASP4, KLHDC2, C11orf52, EFEMP1, KIRREL1, CBLB, RPS5, GABRP, ECE2, HIF1A, RPL35, AHCY, UTP18, S100A16, CREM, IL1B, RFTN1, NOD1, CLCF1, PDLIM1, PRELID1, DHRS3, BRINP1, RSRP1, TMEM165, RASGRP2, INPP4B, MYL6, ZEB1, CLDN4, CST3, RPL37, CACNB3, GYPC, ACER3, SRGN, BSG, MT1F, NIP7, CDH3, FRA10AC1, CARD9, ALDH3B1, CNTNAP1, SHOC2, HAND2, TNXB, ARSJ, TMEM154, GFPT2, DDX21, SLC2A3, TAP1, NABP1, CRYAB, SERPINE1, LMOD1, RPL8, ZNF343, VCAN, CFB, SP110, NOC3L, FCHO2, SBDS, CACNB2, CD68, KRCC1, TM4SF1, VTN, APOL1, PLA2G2A, HLA-F, IFIT5, SFXN3, LXN, DPH3, RPS18, APOE, RPL29, TFPI, STK38, DBI, C19orf33, TXNRD1, BAG2, RPS3, REXO2, PTPRE, GAST, TIMP1, TSPO, ARPC5, SSR4, CALCRL, IL15, NIFK, SCGB2A2, SVIL, APOD, CEPT1, PROK1, EXOSC5, APRT, EFNA1, IGFBP2, LINS1, UBE2Q2, ZNF519, STC1, FARS2, ABCC3, SLX4IP, RAC1, ACKR1, DDX10, HLA-B, ZC3H14, MT1X, MT1G, SLC31A2, SLC34A2, SOD2, YWHAQ, MGST1, NAA10, GNPNAT1, FKBP11, CRIP1, C1RL, GRPEL1, ZNF48, PALMD, CYB561A3, MXRA8, C20orf141, RPRM, PDGFRA, SIRT4, GPBAR1, CORO1C, IMMP2L, HGF, PLPP3, HLA-C, TNFAIP2, S100A8, NQO2
